Paper: PMC11324462
Source: Rummagene, which extracts columns of genes from supplementary tables. Genes are given as human symbols even where the study used another organism, and not in the table's order.

Column: fgene-15-1392670.nxml-TABLE_1-Gene_symbol_Ensembl_ID
Genes (20): NRXN1, DGCR8, SCIN, NEB, DUSP5, MAP2K7, ADRA1A, FBXL19, EPHA2, GABBR1, ABTB2, ABCB5, RPGRIP1L, MUC2, CXADR, SYCP1, ROCK2, COL18A1, TOPBP1, SLC7A2

Column: Table1.docx-0-Gene_symbol
Genes (45): DNAH3, LUM, AZGP1, BNIP1, SRPRA, HIPK4, VLDLR, ARHGAP23, RPS6KA6, CCDC14, FGB, PDE11A, OR51M1, MYOD1, ZFTA, SCAF11, EPB41L1, MAN2C1, BST1, UNC13A, VEGFD, DST, ACADL, HCN4, PARD3B, CSMD2, NFX1, HERC6, STX16, ATP2B2, MMP11, LYN, HAL, CSTA, LRP12, HHIP, KCNQ3, A2M, ZDHHC20, NDST3, TNKS, TOPAZ1, INTS2, NDOR1, CUX1

Column: Table2.docx-0-Gene_symbol_Ensembl_ID
Genes (174): VPS13B, LTBP2, PRDX1, MYH7, CRYBG1, GSDMB, RBM14, DIP2A, INTS6, LRP2, ACP2, CACNA1C, SYN1, NEBL, VNN1, SPOP, SCYL2, SPTY2D1, CAPN14, EP400, CDAN1, ITGB4, MYRFL, COL6A5, MICAL2, FAT4, FNIP2, MYO16, TRPV1, LAG3, RFX6, OSGIN1, PDGFRB, DIAPH2, CAT, SRRM2, MAP3K5, MAST1, JAKMIP3, CARNS1, PREX2, TTK, DNAJB1, RELN, MARCHF6, ENPEP, SPAG11B, PCDH15, ZBTB1, DPPA2, RYR1, CACNA1B, CKLF, FRMPD3, CCDC8, CC2D2A, PTPRQ, TNRC18, TEK, HABP4, NUCB1, PPP6R3, STK32A, TRAF4, ITGAE, COL12A1, PTK7, ASB14, RSPH10B, UMPS, TIGD3, KIN, CIC, SYCP2, BRWD1, CACNA1F, KCNJ5, IGFLR1, FBN1, HNRNPH1, SEMA4B, NRM, FBN3, HTRA2, FBN2, NPY2R, SHLD2, METTL16, LRIG3, CACNA1A, ANKRD42, CNOT12, IQSEC3, JRKL, NHERF1, SPAG7, ZNF770, PARP11, CEP104, GID4, SDHAF1, TXNDC16, AP5B1, COL6A1, PPP1R13B, KHDC3L, SLC26A7, RELCH, FN3KRP, DNAH8, ODAD1, PTCHD1, PCDH1, MYT1L, SMG8, PFAS, TMEM8B, DAP, ADGRV1, CASD1, PTPRC, AGAP2, EPHA1, DOCK4, DNAJC13, TRIP12, ATP8B3, DMXL1, NEDD4L, USP44, EFNA3, DYNC1H1, RESF1, BLTP1, TBCK, INTS3, TMEM167B, SLC44A2, RBM46, ZC2HC1A, LNPK, ADGRL1, NPHP1, C1R, DKK4, OR10K1, DHX29, PTPRF, UBR4, NNT, B2M, OSBPL7, TDRD9, NCKAP1, PLIN5, CTC1, C5, NRXN1, MDC1, ZFYVE1, APBB2, APPL2, MRPL30, AGAP3, SZT2, ZNF200, PRR14L, NECTIN1, PRICKLE2, WDHD1, IRAG1, SS18L2, ALMS1, STK31

Column: Table3.docx-0-Gene_symbol_Ensembl_ID
Genes (114): RNF38, MUC2, ANGEL2, SYNE2, RGS7, PDE5A, FBXL19, AFG2A, TXNDC11, ALB, EPPK1, ABTB2, FN1, MRPL3, VTN, ROCK2, RTN4, ASPM, LIMS2, HRG, DCP1A, R3HCC1, OC90, PIGR, USH2A, INKA1, CD5L, TMEM245, GMPPB, ASCC3, SYCP1, SEC24A, CEP170B, DUSP5, MFN2, SCIN, LRBA, F10, DSPP, ERC1, FGA, ALS2, CXADR, RPGRIP1L, COL18A1, SNX31, ZNF345, C4BPA, RMDN3, ZZEF1, ITIH2, INF2, MYO3B, FGFRL1, NEB, CLU, DGCR8, BCL2L2, NRXN1, PIK3C3, FMO5, MAP2K7, DENND5B, KNG1, PPM1B, MYCBP2, F13B, TGFB2, FETUB, CILK1, CIMAP1A, CUL3, APC2, ITIH1, AMBP, FGB, APOC3, NDUFA12, ZMYM4, ABCB5, SLC7A2, AGT, FGG, TMEM70, COL28A1, SLC44A3, GABBR1, GCNT3, EPHA2, PRDM2, APOB, DOC2B, MSH5, SLC13A1, ORM1, M1AP, ZDHHC8, ARHGEF17, TF, SPEG, KIF2A, C9, KIF16B, HUWE1, ADRA1A, UGGT1, HP, MYH3, VWF, BRPF1, GMIP, TOPBP1, ADIPOQ, HPX

Column: Table5.XLSX-A_String_protein_annotations-node; Table5.XLSX-B_String_network_coordinates-node; Table5.XLSX-C_String_node_degrees-node
Genes (333): PTK7, KIF2A, MICAL2, SLC13A1, C4BPA, CAT, CSMD2, PARP11, RFX6, CAPN14, DNAH8, NRXN1, RPS6KA6, CLU, B2M, BNIP1, IQSEC3, HCN4, TMEM245, BCL2L2, SCIN, FGB, LRIG3, TOMM70, ADIPOQ, CASD1, FETUB, HIPK4, CC2D2A, TF, OR7E24, DUSP5, DOC2B, TOPAZ1, LTBP2, RTN1, MARCHF6, HTRA2, RELN, CKLF, UNC13A, CIMAP1A, BRPF1, ADRA1A, INTS3, ALS2, DKK4, ERC1, EP400, CSTA, APBB2, CRYBG1, CCDC8, CTC1, TBCK, SYCP2, BST1, ASPM, NDOR1, DGCR8, TMEM8B, INF2, PARD3B, DHX29, DMXL1, KCNJ5, COL18A1, SLC44A3, FGG, PIGR, TRPV1, SYNE2, APOC3, NNT, ZZEF1, HHIP, UMPS, NEDD4L, SCAF11, CCDC14, SNX31, FRMPD3, ABCB5, CIC, ZBTB1, TGFB2, NECAB2, DNAJB1, CARNS1, RGS7, CNOT12, EPHA2, FMO5, OC90, DAP, STK31, CXADR, VLDLR, CACNA1B, M1AP, COL6A5, CILK1, C9, DIAPH2, TEK, VEGFD, PRDM2, FAT4, MYT1L, ITGAE, LAG3, DNAH11, MAST1, PFAS, C5, USH2A, C1QC, MYOD1, HAL, ORM1, NRM, FBXL19, HERC6, HPX, CACNA1F, PPM1B, PI4KA, PIK3C3, VWF, LRBA, OR10K1, SLC7A2, NPHP1, TRIP12, MAP2K7, SYCP1, OSBPL7, MMP11, UGGT1, SPAG7, ODAD1, SEMA4B, TOPBP1, TXNDC11, MYH7, ATP2B2, FBN2, EPHA1, MSH5, GABBR1, TRAF4, MUC2, PTCHD1, IRAG1, DNAH12, APC2, STK32A, MAP3K5, KHDC3L, ATP8B3, PDGFRB, SPTY2D1, DYNC1H1, RSPH10B, INKA1, TTK, GMIP, ZNF345, SHLD2, MRPL3, NDUFA12, SLC26A7, KIF16B, LYN, SRRM2, C1R, TMEM70, NHERF1, INTS2, UBR4, PRICKLE2, EPPK1, IGFLR1, FNIP2, APOB, CEP104, RELCH, BLTP1, ANGEL2, LRP2, MYO16, MRPL30, ADGRL1, APPL2, A2M, MYH3, ANKRD42, SPAG11B, AGAP2, NPY2R, GCNT3, TDRD9, FN3KRP, AFG2A, RMDN3, ZFYVE1, KIN, ARHGEF17, PPP1R13B, ACADL, PTPRQ, CUX1, NUCB1, SCYL2, GID4, WDHD1, KNG1, TMEM167B, SPEG, PDE11A, PRDX1, R3HCC1, ZMYM4, NFX1, PCDH1, LUM, LIMS2, JAKMIP3, RESF1, COL6A1, METTL16, SS18L2, RTN4, HP, HABP4, DENND5B, RYR1, MAN2C1, SZT2, ZNF200, USP44, ABTB2, RNF38, ASCC3, F13B, OR51M1, RBM46, DNAH3, PROS1, DCP1A, ALMS1, MYRFL, SPOP, ZDHHC20, SRPRA, HNRNPH1, PISD, SYN1, DOCK4, EPB41L1, MDC1, LRP12, PLIN5, BRWD1, ACP2, FGFRL1, SLC44A2, INTS6, ADGRV1, DSPP, DPPA2, NDST3, ZDHHC8, ITIH1, VPS13B, LNPK, MYCBP2, NEBL, TXNDC16, ENPEP, PDE5A, PCDH15, PREX2, SDHAF1, SEC24A, HUWE1, NCKAP1, FBN1, TNKS, CDAN1, ARHGAP23, AZGP1, DNAJC13, CACNA1A, F10, ALB, TIGD3, AP5B1, CD5L, MYO3B, ZNF770, SMG8, CUL3, CEP170B, ITIH2, EFNA3, VTN, ZC2HC1A, NECTIN1, VNN1, PPP6R3, FGA, NEB, GSDMB, PTPRC, CACNA1C, FBN3, JRKL, FN1, RPGRIP1L, COL12A1, RBM14, TNRC18, COL28A1, MFN2, ITGB4, PTPRF, DIP2A, GMPPB, AGAP3, SERPINA1, ROCK2, KCNQ3

Column: Table5.XLSX-D_String_interactions-node1; Table5.XLSX-D_String_interactions-node2
Genes (105): FGG, CUL3, F10, TGFB2, PTPRC, CACNA1F, RTN4, ADGRV1, BST1, ORM1, CACNA1B, NPHP1, DYNC1H1, CACNA1A, CC2D2A, SPOP, FETUB, ITIH2, APOC3, USH2A, ADIPOQ, SLC44A3, TF, EPHA2, AZGP1, DCP1A, CNOT12, F13B, COL6A5, TEK, UBR4, INTS2, NEB, MDC1, VLDLR, HPX, PCDH15, SRPRA, MYH3, PDE11A, PDE5A, FGA, RELN, PDGFRB, VTN, ITGB4, COL6A1, RYR1, C5, SMG8, RPGRIP1L, COL12A1, C1R, NCKAP1, PI4KA, CTC1, ASPM, LYN, C9, RTN1, MRPL30, SERPINA1, CLU, INTS3, MRPL3, GABBR1, DNAH11, MYH7, TRPV1, FBN2, HERC6, CACNA1C, TOPBP1, PIGR, APOB, WDHD1, SHLD2, VEGFD, EPHA1, TTK, FGB, VWF, HP, LRP2, LTBP2, PIK3C3, LUM, ALB, FN1, A2M, FBN1, TNKS, ODAD1, EFNA3, SLC44A2, NNT, INTS6, MYOD1, KNG1, ZFYVE1, NRXN1, C1QC, HUWE1, KCNJ5, B2M
